Gene lists read by software from the paper's tables and supplementary files (Rummagene). Names were converted to human gene symbols, whatever the organism studied; row order is not kept.

Genes (6): CCKBR, CLDN9, CORIN, HDAC3, HDAC4, MARK3
Column: fimmu-17-1756442.nxml-Table_3-Gene

Paper: PMC12867861
